Paper: PMC12077274
Source: Rummagene, which extracts columns of genes from supplementary tables. Genes are given as human symbols even where the study used another organism, and not in the table's order.

Column: MOL2-19-1371-s002.docx-1-Gene
Genes (8): TET2 IDH1 DNMT3A KRAS NRAS U2AF1 IDH2 ASXL1
